Paper: PMC7439574
Source: Rummagene, which extracts columns of genes from supplementary tables. Genes are given as human symbols even where the study used another organism, and not in the table's order.

Column: 13148_2020_914_MOESM2_ESM.xlsx-log2_fold_change_-2-1280_genes_are_more_than_four-fold_downregulated_in_PRDM8-_-_compared_to_control
Caption: neuronal lineage because PRDM8 was reported to be involved in neuronal development in mice [3**2**]  Additional file 2: Tab. S1: Differentially expressed genes in PRDM8-/- versus control. Genes that are either four-fold downregulated (1280 CpG sites) or upregulated (1769 CpG sites; log2 fold change <-2 or > 2) in PRDM8-/- compared to control iPSCs with ENSEMBL ID, reads per million (RPM) of the knockout and control cells, and log2 fold change of knockout and control
Genes (967): ABCC4, ABCC8, ABCG4, ABHD12B, ACAA1, ACHE, ACKR1, ACSL6, ACTL6B, ADAM11, ADAM12, ADAM23, ADAMTS3, ADAMTS8, ADAMTSL3, ADARB2, ADCY1, ADCYAP1, ADCYAP1R1, ADD2, ADGRB3, ADGRL4, ADHFE1, ADORA1, AGAP2, AGPAT1, AGPAT4, AHRR, AIM2, AJAP1, AK7, AK8, ALDH3B1, ALDOC, ALX1, AMER3, ANK1, ANK2, ANKRD1, ANKRD45, ANKRD7, ANO3, ANO4, ANO5, AP1S2, AP3B2, APC2, APLP1, APOM, ARHGAP15, ARHGAP22, ARHGAP33, ARHGEF6, ARL8A, ARMC12, ART3, ARTN, ARVCF, ASCL1, ASIC1, ASIC2, ASIC4, ASPHD1, ASPNAT, ASTN1, ATAT1, ATCAY, ATG9B, ATL1, ATP1A3, ATP2B3, ATP6V0A1, ATP6V0E2, ATP6V1G2, ATP8A1, ATP8A2, AZGP1, B3GALT2, B3GALT9, B3GAT1, B3GAT2, B4GALNT1, BAALC, BAAT, BCHE, BDNF, BEX1, BEX5, BICD1, BICDL1, BLACAT1, BMPER, BRINP2, BRSK1, BRSK2, BTBD17, BTNL9, C10orf90, C19orf81, C1orf232, C2CD4C, C4orf50, C6orf47, C9orf50, CA10, CA12, CACNA1B, CACNA1E, CACNA1I, CACNA2D1, CACNG1, CACNG2, CACNG7, CACNG8, CADM2, CADM3, CADM4, CADPS, CALB1, CALB2, CAMK2B, CAMKV, CARMIL3, CBLN2, CCDC110, CCDC112, CCDC136, CCDC169, CCDC175, CCDC177, CCDC184, CCER2, CCM2L, CCNA1, CD79B, CDH13, CDH19, CDH2, CDH22, CDH4, CDH6, CDH9, CDHR3, CDK5R1, CDK5R2, CDKL2, CDKN2A, CDKN2D, CELF3, CELF5, CELSR3, CEND1, CFAP184, CFAP210, CFAP221, CFAP54, CFAP77, CFAP90, CHAC2, CHCHD2, CHD5, CHGA, CHGB, CHL1, CHODL, CHRFAM7A, CHRM2, CHRNA3, CHRNA4, CHRNA7, CHRNB2, CHST1, CHST8, CKMT1B, CLDN5, CLDND2, CLEC2L, CLGN, CLSTN2, CLVS2, CNIH2, CNNM1, CNR1, CNTN2, CNTN5, CNTNAP2, COCH, COL11A2, COL19A1, COL20A1, COL22A1, COL2A1, COL5A3, COL8A1, COL9A1, CORO1A, COX20, CPA4, CPEB3, CPLX1, CPLX2, CPNE4, CPNE7, CPT1C, CREG2, CRH, CRIP2, CRLF1, CRMP1, CRTAC1, CRYAB, CSPG5, CSRNP3, CST4, CTNNA2, CTXN1, CUX2, CYGB, CYP4X1, DAB1, DACH1, DBNDD1, DCC, DCDC2, DCHS2, DCX, DDX25, DEXI, DGKI, DGKK, DIRAS1, DIRAS2, DISP2, DISP3, DLG4, DLL3, DLX1, DLX2, DMRT3, DMRTA1, DMRTA2, DMTN, DNAH7, DNAI7, DNER, DNM3, DOCK5, DOK3, DOK6, DPF1, DPP6, DPYD, DPYSL3, DPYSL5, DRC1, DRD2, DRGX, DSCAM, DTNA, DUSP6, DUSP8, DYSF, EBF1, EBF2, EDIL3, EEF1A2, EFCAB10, EFR3B, ELAVL2, ELAVL3, ELAVL4, ELMO1, EME2, EML6, EN2, ENHO, ENPP2, ENTPD6, EOLA2, EPCIP, EPHA8, EPHB1, ERC2, ERFE, ERICH5, ESM1, ETV4, EVI2B, F12, FAHD2B, FAIM2, FAM131B, FAM162B, FAM167B, FAM181A, FAM181B, FAM221A, FAM241B, FAM78B, FAM81A, FBLL1, FBXL16, FBXO41, FCHSD1, FCRLB, FEZF1, FEZF2, FGF12, FGF17, FGF18, FGF19, FGF9, FKBP1B, FLT4, FOXB1, FOXD3, FOXN4, FRMD3, FRMD5, FRMD7, FSD1, FSD1L, FSTL5, FXYD7, FYB2, GABBR1, GABBR2, GABRA1, GABRA2, GABRA3, GABRB3, GAD2, GAL3ST3, GALNT13, GALNT17, GALNT8, GALNT9, GBX2, GCH1, GDAP1, GDAP1L1, GDF10, GDPGP1, GFRA1, GFRA2, GFRA3, GIPR, GLB1L2, GLRA2, GNAL, GNAO1, GNAZ, GNG3, GOLGA7B, GPC2, GPR137C, GPR156, GPR17, GPR19, GPR22, GPR61, GPR83, GPRIN1, GPSM3, GRAMD1B, GREB1L, GREM1, GRIA1, GRIK3, GRIK5, GRIN3A, GRIP2, GRM1, GRM3, GRM8, GSC, H2BC15, H4C11, HAS3, HCN1, HCN3, HCN4, HECW1, HES5, HES6, HEY1, HIVEP3, HLA-A, HLA-B, HLA-C, HLA-DMA, HLA-DMB, HMGA2, HMGCLL1, HMX1, HOXA13, HPCAL4, HPX, HRC, HRH3, HS3ST2, HS3ST3A1, HS3ST5, HS6ST3, HSPA12A, HSPG2, HTR1F, HTR2A, HYDIN, ID4, IFITM1, IGFLR1, IL1RAP, IL33, ILDR2, INA, INO80E, INPP5D, INSM1, INSYN1, IQUB, IRF7, IRS4, ISL1, ISL2, ISLR2, ITGA1, ITGA4, ITGA7, ITGB3, ITIH6, JAKMIP1, JAKMIP2, JAML, JPH1, JPH4, KALRN, KCNA2, KCNAB2, KCNB2, KCNC1, KCNH7, KCNIP1, KCNIP2, KCNJ3, KCNJ4, KCNK10, KCNK9, KCNQ2, KCNS1, KCNS2, KCNT1, KCTD16, KCTD8, KHDRBS3, KIF17, KIF21A, KIF21B, KIF3C, KIF5A, KIF5C, KIRREL3, KISS1R, KLHDC8A, KNDC1, L1CAM, LGI2, LGI4, LHFPL3, LHX2, LHX9, LIMS2, LIN28A, LIN28B, LIPG, LIX1, LMCD1, LMO2, LMOD3, LMX1A, LOC389831, LOXL3, LPAR4, LPL, LRFN2, LRFN4, LRP8, LRRC26, LRRC36, LRRC4, LRRC8C, LRRTM1, LRRTM4, LST1, LY6G5C, LY6H, LYPD1, LYSMD2, LZTS1, MAB21L2, MAGEL2, MAP1B, MAP2, MAP3K10, MAP6, MAP7D2, MAPK10, MAPK11, MAPK12, MAPK8IP2, MAPRE3, MAPT, MARCHF4, MARK1, MAST1, MATCAP1, MCF2L2, MCHR1, MEF2C, MEGF10, MEOX2, MICA, MKX, MMRN2, MPP4, MPZ, MSI1, MTARC1, MTTP, MTX1, MUC12, MUC3A, MUC7, MUSK, MYH3, MYO1G, MYT1, MYT1L, NACAD, NACC1, NALF1, NALF2, NAP1L2, NAT16, NCALD, NCAM1, NCAM2, NCAN, NDRG4, NDST4, NECAB1, NECAB2, NEFL, NEFM, NELL1, NEUROG2, NFASC, NFATC2, NHLH1, NID2, NIM1K, NKAIN1, NKAIN2, NKAIN3, NLGN3, NOVA2, NPTX1, NPTXR, NQO1, NR4A2, NR5A2, NR6A1, NRG1, NRG2, NRGN, NRN1, NRSN1, NRXN1, NRXN2, NSG2, NT5C2, NTM, NTNG2, NUP210, NXPH1, NYAP1, NYX, OCA2, ODAD4, OLFM1, OLFM3, OLFML2A, ONECUT1, ONECUT2, ONECUT3, OPCML, OPRK1, OR7A5, OTX2, OVGP1, P2RX3, P2RX5, PABPN1L, PAPPA2, PAQR9, PARM1, PAX6, PCBP3, PCDH12, PCDHA6, PCDHB10, PCDHB15, PCDHB9, PCDHGB6, PCLO, PCNX2, PCSK1N, PCSK2, PDE1C, PDE4B, PDLIM3, PDZD4, PDZD7, PGM2L1, PHF24, PHYHIPL, PIANP, PITPNC1, PITPNM1, PIWIL2, PKIA, PLA2G7, PLCL1, PLEKHB1, PLEKHD1, PLPPR1, PLPPR3, PLXNA4, PMP2, PNCK, PNMA3, PNMA8C, PNPO, PODXL2, POLR3G, POM121, POPDC1, POPDC3, POU3F2, POU3F4, POU4F1, POU4F2, POU4F3, PPARGC1A, PPFIA2, PPM1E, PPM1J, PPP1R17, PPP1R1A, PPP1R1C, PRDM16, PRIMA1, PRKAR2B, PRKCB, PRND, PRPH, PRRT2, PRSS27, PSD, PTGES3L, PTPRB, PTPRH, PTPRN, PTPRN2, PTPRR, PYGM, QRFPR, RAB36, RAB39B, RAB3B, RAB3C, RADX, RAP1GAP, RASGEF1C, RASGRP2, RASL10B, RBFOX1, RBM24, RCAN2, RDM1, REEP1, REM1, RET, RFX4, RGS11, RGS17, RGS4, RGS7, RGS7BP, RGS8, RHOH, RIMKLA, RIMS1, RIPPLY3, RNF125, RNF130, RNF182, RPE65, RPH3A, RPP21, RPRML, RPS6KL1, RSPH14, RSPO1, RSPO2, RSPO3, RSPO4, RTN1, RTN4RL1, RUNDC3A, RUNDC3B, RXRG, S100A3, S100B, SALL1, SALL2, SALL3, SALL4, SAMSN1, SARM1, SCAMP5, SCG3, SCG5, SCGN, SCML4, SCN1A, SCN2A, SCN3A, SCN3B, SCN7A, SCN9A, SCRT1, SCRT2, SEC14L2, SEC24C, SEMA3C, SEMA3G, SEMA4F, SEMA4G, SEMA5B, SEPTIN3, SERHL2, SERPINA5, SERPINE1, SETD9, SEZ6, SEZ6L, SEZ6L2, SGIP1, SHANK1, SHANK3, SHC3, SHC4, SHISA7, SHOX2, SIX3, SLC12A1, SLC15A3, SLC16A3, SLC17A6, SLC17A7, SLC24A4, SLC35F1, SLC35F4, SLC35G2, SLC43A2, SLC45A1, SLC4A10, SLC4A8, SLC6A15, SLC6A6, SLC7A14, SLC8A1, SLC8A2, SLC8A3, SLC9C1, SLCO1C1, SLCO5A1, SLIT1, SLITRK3, SMIM18, SMIM24, SMPD3, SNAP25, SNAP91, SNCB, SNCG, SNTG1, SORBS2, SORCS1, SORCS3, SOX1, SOX10, SOX2, SOX3, SOX5, SOX8, SPARCL1, SPATA13, SPATC1L, SPHKAP, SPMIP1, SPMIP5, SPOCK2, SPOCK3, SPRED3, SPRY4, SRCIN1, SRGAP2B, SRRM3, SRRM4, SSC5D, ST18, ST6GAL1, ST6GALNAC5, ST8SIA1, ST8SIA3, ST8SIA5, STMN2, STMN4, STOX1, STRIP2, STX1B, STXBP5L, SULT4A1, SUSD1, SUSD2, SV2A, SV2B, SV2C, SVOP, SYBU, SYN1, SYP, SYT1, SYT11, SYT13, SYT16, SYT2, SYT3, SYT4, SYT5, TAC1, TAFA1, TAGLN3, TAS2R13, TBR1, TBX2, TCEAL2, TCP10L, TENM2, TESC, TFPI2, THSD7A, THSD7B, THY1, TIE1, TIGD3, TIPARP, TLL1, TLX1, TLX2, TLX3, TM4SF1, TMEFF2, TMEM121B, TMEM132B, TMEM132D, TMEM132E, TMEM145, TMEM151A, TMEM163, TMEM169, TMEM178B, TMEM179, TMEM198, TMEM229A, TMEM229B, TMEM232, TMEM233, TMEM255A, TMEM271, TMEM35A, TMEM59L, TMEM71, TMEM74B, TMEM86A, TMEM92, TMOD2, TMPRSS5, TNFAIP6, TNIK, TNIP3, TNNI3, TNR, TOX2, TPBGL, TRH, TRHDE, TRIM36, TRIM46, TRIM58, TRIM67, TRPM8, TSPAN15, TSPAN7, TSPOAP1, TTBK1, TTC9B, TTLL7, TUBB2A, TUBB2B, TVP23A, TXNRD2, UBD, UBE2QL1, UBXN11, UCHL1, UGT2B7, ULBP2, UNC13A, UNC79, UNC80, UNCX, USP44, UTS2B, VAT1L, VAX1, VAX2, VGF, VSTM2L, VWA3A, VWCE, WDR17, WFIKKN1, WIPF3, WNT3A, WSCD1, XKR4, XKR7, XPR1, ZBTB16, ZDHHC22, ZDHHC23, ZNF211, ZNF221, ZNF248, ZNF365, ZNF37A, ZNF404, ZNF474, ZNF589, ZNF793, ZNF804A, ZNF835, ZSCAN1, ZSWIM5

Column: 13148_2020_914_MOESM2_ESM.xlsx-log2_fold_change_2-1769_genes_are_more_than_four-fold_upregulated_in_PRDM8-_-_compared_to_control
Genes (1133): A1CF, A2ML1, A4GALT, ABCA12, ABCA6, ABCA9, ABCB4, ABCC2, ABCC9, ABHD11, ABI3BP, ABO, ACE2, ACKR3, ACOT11, ACOT4, ACP5, ACSM3, ADAM28, ADAM32, ADAM33, ADAM8, ADAMTS14, ADAMTS17, ADAMTS18, ADAMTS2, ADAMTSL2, ADAMTSL5, ADCY10, ADCY7, ADGRD1, ADGRE2, ADGRE5, ADGRF5, ADH6, ADM2, ADORA2B, ADRA1D, ADRA2A, ADRB1, AGT, AHNAK, AJUBA, AKR1C3, ALDH1A2, ALDH3B2, ALOX5, ALPK1, ALPK2, ALS2CL, ALX4, AMOT, ANG, ANKDD1B, ANKRD18B, ANKRD22, ANKRD29, ANKRD33B, ANKRD35, ANKRD53, ANKRD65, ANPEP, ANXA1, ANXA11, ANXA3, ANXA4, AOX1, AP1M2, APCDD1, APOE, APOL4, APOL6, ARAP2, ARG1, ARHGAP20, ARHGAP27, ARHGAP28, ARHGAP29, ARHGAP30, ARHGAP6, ARHGAP8, ARHGDIB, ARHGEF28, ARHGEF37, ARHGEF5, ARL4A, ARRDC2, ARSG, ARSI, ART4, ASB11, ASB14, ASIP, ASPG, ASPN, ASS1, ATP2A3, ATP8B1, B4GALNT3, BAIAP2L1, BAIAP3, BANK1, BARX2, BCL11A, BCL11B, BCL6, BCO1, BICC1, BLNK, BMP3, BMP6, BNC1, BNIPL, BSPRY, BTN3A3, C10orf105, C12orf56, C14orf93, C16orf82, C19orf33, C1QTNF12, C1QTNF2, C1QTNF3, C1QTNF7, C1R, C1S, C1orf116, C1orf94, C22orf31, C3, C6orf132, CABCOCO1, CACNA1G, CALCRL, CAPG, CAPN14, CAPN3, CAPN6, CAPNS2, CARD11, CASP1, CASP10, CASP4, CASP8, CASTOR1, CAVIN1, CAVIN2, CCBE1, CCDC3, CCDC69, CCDC85A, CCL28, CCN6, CCR1, CD109, CD248, CD302, CD4, CD44, CD55, CDC42BPG, CDCP1, CDH1, CDH11, CDH15, CDH3, CDNF, CEBPD, CEL, CERS3, CES3, CFC1, CFTR, CGN, CGNL1, CHMP4C, CHP2, CHRD, CHRND, CITED4, CLCA2, CLCF1, CLCNKB, CLDN11, CLDN19, CLDN3, CLDN4, CLDN6, CLDN7, CLDN9, CLEC1A, CLEC7A, CLTRN, CMBL, CMKLR2, CMTM8, CMYA5, CNFN, CNKSR3, CNTN3, CNTNAP3B, COBLL1, COG1, COL13A1, COL16A1, COL17A1, COL1A1, COL1A2, COL21A1, COL3A1, COL4A3, COL4A4, COL5A1, COL6A2, COL6A3, COL8A2, COLEC12, COPZ2, CORIN, CPS1, CRABP2, CRACR2A, CREB3L1, CRHBP, CRIP3, CRYBG1, CRYBG2, CRYM, CSF2RA, CSNK2A3, CST6, CTHRC1, CTSC, CTSH, CTSK, CTSL, CXCL11, CXCL14, CXCL16, CYP1B1, CYP26B1, CYP2S1, CYP4F3, CYSLTR1, DACT1, DAPP1, DBP, DCAF12L2, DCLK3, DCN, DCT, DDC, DDR2, DDX43, DEF6, DENND1C, DENND2C, DENND4C, DEPP1, DHRS3, DHX58, DIO2, DIPK2A, DLK1, DLX3, DMKN, DMRT2, DNMBP, DOCK6, DOCK9, DRC11, DRC12, DRICH1, DSC1, DSC2, DSC3, DSE, DSG1, DSG2, DSG3, DSP, DUOX1, ECHDC2, ECHDC3, ECM2, EDA, EDAR, EDARADD, EDN1, EDN2, EDNRA, EEF1AKMT3, EFEMP1, EFNA1, EGFL6, EGFR, EHD2, EHF, EIF3L, ELF3, ELF4, ELF5, ELL2, ELMO3, ELN, ELOVL7, EMCN, EME1, EMILIN1, EMILIN2, EMP1, EN1, ENPEP, ENPP1, ENTREP1, EPAS1, EPB41L4B, EPCAM, EPHA1, EPHX3, EPPK1, EPSTI1, ERMP1, ERRFI1, ESRP1, ESRP2, EVPL, EXPH5, EYA2, EZR, F11R, F13A1, F8, FAAH2, FAAP24, FAM174B, FAM177B, FAM20A, FAM24B, FAM43A, FAM81B, FAM90A1, FAT2, FAT4, FBF1, FBLN1, FBLN2, FBLN5, FBP1, FBXO17, FBXO43, FERMT1, FGD3, FGD6, FGF10, FGFBP2, FGFR2, FGFR3, FGFR4, FGR, FHIP1A, FHL3, FIBCD1, FIRRM, FLI1, FLNB, FLRT2, FLVCR2, FMO4, FMOD, FNDC1, FOSB, FOSL2, FOXA1, FOXC1, FOXD1, FOXD4L5, FOXO6, FOXP2, FOXQ1, FRK, FRZB, FUT4, FXYD3, FYB1, FZD9, GABRE, GABRP, GADD45B, GAL, GALNT3, GALNT6, GALNTL6, GAS1, GASK1A, GATA3, GBGT1, GBP2, GBP3, GCK, GCNT7, GDPD3, GGT5, GGTA1, GJA1, GJB2, GJB5, GJB6, GJB7, GLDN, GLT8D2, GNA14, GNA15, GP6, GPC3, GPNMB, GPR143, GPR157, GPR87, GPRC5A, GPRC5B, GRAMD1C, GREM2, GRHL1, GRHL2, GRHL3, GRIA2, GRM5, GRTP1, GSG1L, GUCY1A1, GXYLT2, HCLS1, HEATR4, HEBP1, HEBP2, HERC5, HERC6, HES2, HFE, HGF, HHIPL1, HIC1, HIF3A, HLF, HNMT, HOGA1, HOPX, HOXA10, HOXA3, HOXB2, HOXB3, HOXB4, HOXB5, HOXC4, HOXC9, HOXD9, HPGD, HPN, HPSE, HS3ST1, HSD11B2, HSD3B7, HSPA12B, HSPA2, HTR3A, HTRA1, HTRA3, IGFBP3, IGFBP6, IGFL2, IGSF22, IL12RB2, IL17RE, IL1R1, IL20RB, IL2RG, IL31RA, IL32, IL34, IL36RN, IL4R, IL6R, INHA, INHBA, INHBE, IQANK1, IRAG2, IRF5, IRF6, IRX1, IRX2, IRX3, IRX4, IRX5, ISLR, ISM1, ITGA10, ITGA11, ITGB4, ITGB6, ITIH2, ITIH3, ITIH4, ITM2A, ITPR2, JCAD, KANK1, KANK2, KCNA4, KCNA5, KCNE4, KCNE5, KCNG1, KCNJ8, KCNK1, KCNN2, KCNQ1, KCP, KDF1, KIAA0040, KIAA1217, KIAA1614, KIT, KLC3, KLF2, KLF5, KLHL6, KLK1, KLK10, KLRD1, KLRG2, KREMEN1, KRT1, KRT13, KRT15, KRT17, KRT18, KRT19, KRT23, KRT4, KRT5, KRT78, KRT8, KRT80, KRTCAP3, KRTDAP, L3MBTL4, LAD1, LAMA2, LAMB4, LAMC3, LARGE2, LCNL1, LDB2, LEAP2, LGALS1, LGALS3, LGR5, LGR6, LHX1, LHX4, LLGL2, LMO7, LOC102724594, LOX, LOXL1, LPAR5, LPXN, LRATD1, LRIG3, LRRC17, LRRC19, LRRC32, LRRC61, LRRC66, LRRN4CL, LSR, LTBR, LUM, LURAP1L, LYPD3, LYPD5, LYPD6B, MAB21L3, MACC1, MAFB, MAL2, MAMSTR, MAN1A1, MAN1C1, MAOA, MAP3K21, MAP3K5, MAPK13, MARVELD2, MARVELD3, MATN3, MBP, MCTP2, MDFIC, MEDAG, MEIS1, MERTK, MET, MFAP4, MFAP5, MGP, MIPEP, MISP, MITF, MLANA, MLPH, MLXIPL, MME, MMP19, MORC4, MOV10, MPP7, MPZL2, MR1, MREG, MRM1, MROH6, MS4A8, MSH4, MT1E, MT1X, MTMR11, MTMR8, MUC1, MUC15, MUC16, MUC4, MXRA8, MYCL, MYH7B, MYO15A, MYO15B, MYO1C, MYO3B, MYO5B, MYOCD, MYOF, MYOZ3, NAALADL2, NBEAL2, NBPF14, NDNF, NECTIN4, NEDD4, NEIL3, NEURL1, NEUROD2, NFIB, NFIX, NFKBIZ, NGF, NIPAL1, NKAPL, NKD1, NKD2, NKX2-5, NKX6-1, NMI, NMRK1, NNAT, NOD1, NOS2, NOTUM, NPY, NR3C1, NR3C2, NRK, NT5E, NTF3, NTF4, NTN4, NTN5, NUDT6, NUDT7, NUPR1, NWD1, NWD2, NXPH4, OAS1, ODAM, OGN, OLFML1, OLFML3, OR4D1, OR7C1, OSMR, OSR1, OSR2, OTOGL, P2RY2, P2RY6, PABPC4L, PAPLN, PAPSS2, PAQR5, PATJ, PAX1, PCDH18, PCDHB12, PCDHB5, PCDHGA12, PCDHGA6, PCDHGA8, PCOLCE, PCSK5, PCSK9, PDGFA, PDGFRA, PDGFRB, PDGFRL, PENK, PERP, PFN4, PGM5, PHETA2, PHEX, PHKA2, PHLDB3, PHYHD1, PIEZO1, PIK3R2, PIWIL4, PKD2L1, PKDCC, PKHD1, PKP1, PKP2, PKP3, PLA2R1, PLAAT4, PLBD1, PLD1, PLEKHF2, PLEKHG4, PLEKHG4B, PLEKHG7, PLEKHH2, PLEKHN1, PLIN2, PLP2, PLSCR4, PLXDC1, PMEL, PNMT, PNP, POF1B, POGLUT3, POMK, POU2AF3, POU2F3, PPARG, PPIB, PPIC, PPL, PPP1R13L, PPP1R1B, PPP1R36, PPP1R3B, PPP1R3C, PPP1R3G, PPP3CC, PRCD, PRDM1, PRDM12, PRDM5, PRDM6, PRDM8, PRLR, PROM2, PRR15, PRR16, PRRG2, PRRG3, PRRG4, PRRX1, PRRX2, PSD4, PSMB9, PTAFR, PTGDS, PTGER3, PTGES, PTGFR, PTGS2, PTH1R, PTPN6, RAB11FIP1, RAB17, RAB20, RAB25, RAB27A, RAB27B, RAB29, RAB3IL1, RAB42, RAB9A, RAD51AP2, RAD54L, RAD9B, RAMP1, RAMP2, RANBP3L, RAPGEF5, RARB, RARG, RARRES1, RASGRP3, RASL11B, RASSF7, RASSF9, RBM44, RBM46, RBP7, RCN3, RCSD1, REPS2, RERG, REXO1, RGS22, RHBDL3, RHOD, RHOV, RLN2, RNF113B, RNF128, RNF135, RNF144B, RNF212, RNF222, RNF43, ROR2, RSAD2, RTP4, RUNX3, RXRA, RYR1, RYR2, S100A11, S100A14, S100A16, S100A2, SACK1B, SACK1F, SACK1G, SACK1H, SAMD4A, SCARA3, SCIN, SCUBE2, SCYGR4, SDC1, SDC4, SEC24D, SECTM1, SELENBP1, SELENOP, SELL, SEMA3A, SEMA3D, SEMA3F, SEMA4A, SERPINB13, SERPINB2, SERPINB7, SERPING1, SERTAD4, SFN, SGCG, SGK3, SGMS2, SH2D3A, SH2D4A, SH3BP5, SH3RF2, SIM1, SIRPA, SIX2, SIX4, SKAP2, SLC13A4, SLC15A2, SLC16A10, SLC16A12, SLC16A13, SLC16A5, SLC19A2, SLC1A3, SLC22A5, SLC25A43, SLC25A45, SLC26A4, SLC27A6, SLC28A3, SLC2A1, SLC2A14, SLC2A3, SLC30A8, SLC38A4, SLC38A5, SLC39A8, SLC3A1, SLC40A1, SLC44A3, SLC45A2, SLC4A4, SLC5A12, SLC5A5, SLC6A1, SLC6A11, SLC6A14, SLC6A20, SLC6A4, SLC7A11, SLC7A2, SLC7A6OS, SLC8B1, SLC9A2, SLCO1A2, SLCO2A1, SLCO4C1, SLFN11, SLFN13, SLPI, SMAGP, SMARCA2, SMCO3, SMCO4, SMIM22, SMOC2, SMPDL3A, SMTNL2, SNCAIP, SNED1, SNX20, SOCS1, SOD3, SOSTDC1, SOWAHB, SOX15, SOX7, SP100, SP140L, SP6, SPATA1, SPATS2L, SPINK1, SPINT1, SPON2, SPP1, SPRR3, SPTLC3, SREBF1, SRPX, SRPX2, SRSF9, SSH3, ST14, ST6GAL2, STAP2, STC2, STIMATE, STK17B, STK24, STPG2, STS, STX19, STXBP2, STXBP6, SULT2B1, SUSD6, SVEP1, SVIL, SYNE3, SYNPO2, SYTL1, SYTL2, SYTL4, TAC3, TACSTD2, TAF6, TAT, TBC1D2, TBC1D2B, TBX1, TBX15, TBX18, TC2N, TCEA3, TCF4, TCIM, TEC, TECR, TFAP2B, TFAP2C, TFAP2E, TFCP2L1, TFF3, TG, TGFA, TGFB3, TGFBI, TGM2, TH, THBD, THPO, THRB, TICAM1, TIFA, TINAGL1, TINCR, TJP3, TLCD1, TLE2, TLR1, TLR3, TLR4, TLR5, TLR6, TMBIM1, TMC4, TMC5, TMCO4, TMEM100, TMEM106A, TMEM125, TMEM132C, TMEM154, TMEM168, TMEM176A, TMEM176B, TMEM204, TMEM238, TMEM243, TMEM40, TMEM45B, TMEM51, TMEM54, TMEM63A, TMEM79, TMEM87B, TMPRSS4, TMT1A, TNFAIP8, TNFRSF1B, TNFRSF25, TNFSF15, TNK1, TNMD, TNNT2, TP63, TPCN1, TPST2, TRAF1, TRAF3IP2, TRAPPC3L, TRIM29, TRIM38, TRIM63, TRIML2, TRPC6, TSHZ3, TSTD1, TVP23B, TWIST1, TWIST2, UBA7, UBQLNL, UCP2, UNC13D, UNC5B, UPK1B, UPK2, USF1, USH1G, USP25, USP43, VAMP5, VAMP8, VAV3, VGLL1, VGLL3, VILL, VIPR1, VIT, VMAC, VSIR, VTCN1, VWF, WDR72, WFDC1, WFDC3, WFIKKN2, WIF1, WIPI1, WNT10A, WNT11, WNT3, WNT6, WNT7A, WNT7B, WNT9B, XAGE2, XDH, XIRP2, XNDC1N, YAP1, ZBTB7B, ZFP36, ZFP42, ZIC3, ZNF185, ZNF214, ZNF385B, ZNF395, ZNF469, ZNF485, ZNF490, ZNF563, ZNF600, ZNF630, ZNF703, ZNF717, ZNF750, ZNF816, ZNF852, ZNF860
